Paper: PMC7995713
Gene lists read by software from the paper's tables and supplementary files (Rummagene). Names were converted to human gene symbols, whatever the organism studied; row order is not kept.

Column: 12967_2021_2804_MOESM4_ESM.doc-1-Supplementary_Table_2_The_differentially_expressed_genes_of_dataset_E-MTAB-69
Caption: non-inflammatory neurological disorders as controls and 26 MS CSF samples. The raw data of E-MTAB-237**4**  Additional file 4: Table S1. The information of control samples in these two datasets. Table S2. The differentially expressed genes of dataset E-MTAB-69. Table S3. GSVA results of the KEGG gene-set enriched in samples of derivation dataset (MS Vs Control). Table S4. GSEA results of the most of the significantly altered pathways were activated in the derivation dataset. Table S5. The differentially expressed genes of dataset E-MTAB-2374
Genes (143): RAB20, AIM2, PROS1, DLGAP5, STAB1, CCL3, IGSF6, DEPTOR, CTNND1, FCGBP, EGR2, ETS2, EPS8, NR4A2, CD163, OLR1, DSE, PXDC1, ITGB5, NUAK1, PDGFC, PRKAR2B, ALDH2, HBEGF, LILRB2, RAB13, PLXNB2, P3H2, CSF1R, UBE2J1, AVPI1, PFKFB3, EGR1, CD14, FCER1A, ADAP2, ST18, CXADR, IER3, CD9, LGMN, NLRP3, EPB41L3, C1QA, CD38, FOS, PYGL, CDK2AP1, RHOBTB1, NR4A3, PLAU, A2M, HPGDS, KIF11, CAV1, ADAM9, BUB1B, RIN2, CD93, TNFRSF17, ATF3, GPNMB, TNFSF13, CH25H, SLC1A3, CX3CR1, ARMCX1, HSPA6, C3AR1, SPP1, PTGS2, SHCBP1, TRH, F13A1, GSN, STEAP3, ZWINT, IRS2, SGK1, CAMSAP2, CXCL2, CSTA, RXRA, CXCL8, MARCKS, MARCO, TREM1, TLR2, FN1, VSIG4, APOBEC3B, CFD, CEBPD, AIF1, CD79A, FCGR2A, NFIL3, PID1, ALOX5, MNDA, EGR3, NAMPT, MAFB, S100A8, AREG, EPB41L2, SLC2A5, VCAN, ARHGAP22, CD86, PLBD1, HLA-DMB, CD302, C3, RAB31, IL1B, POU2AF1, CACNA2D3, RRM2, TNS3, HMOX1, MS4A1, IL13RA1, C1QB, TRIM36, SLC7A7, SELENOP, LMO2, GGH, SNX7, CD83, TGFBI, CYFIP1, PNOC, PTGS1, RNASE2, MS4A4A, DOCK4, MRC1, AXL, ADGRE2, GATM, IRAK3

Column: 12967_2021_2804_MOESM4_ESM.doc-5-Supplementary_Table_5_The_differentially_expressed_genes_of_dataset_E-MTAB-2374
Genes (144): AVPI1, DOCK1, LMO2, CD79A, TLR5, CSF3R, NLRP3, DLGAP5, CD79B, COBLL1, VSIG4, PILRA, NRGN, ADAP2, TMEM45A, ENG, CDCP1, SLC2A5, TMEM176A, PTAFR, STEAP3, SLC15A3, BLM, LILRA1, TLR2, PLAUR, HJURP, EPB41L3, RAB20, PXDC1, HPGDS, CD19, RPGRIP1, TPX2, SERPING1, HLA-DOB, PALLD, HBEGF, CEBPD, DRAM1, BIRC5, RNASE2, FCGBP, CYP27A1, F13A1, OSBPL1A, IL12B, EPS8, RBMS2, ACP3, BUB1B, PDGFC, CMKLR1, ENPP1, CD300C, P2RX5, H1-3, LILRA2, HOXB7, IL1B, CD38, PKIG, BUB1, ST6GALNAC2, MOK, LTBR, VCAN, LILRB2, STIL, HMOX1, RGL1, CEBPA, CDC20, HGF, CD86, OSBPL10, SIRPA, CSF1R, SAMD4A, TNFRSF17, NECTIN2, POMZP3, CD22, SLC7A11, TRIM36, GAREM1, FPR1, CD68, ATP9A, FBLN5, C1QB, TPD52, SNX7, CD33, BTN1A1, OLR1, MARCO, TCL1A, APOBEC3B, MYO7A, MMP2, GLDC, CXCL12, ALOX5, NFIL3, RTN1, AREG, TSPAN13, BMP2K, DOCK4, CR2, KCNN3, POU2AF1, PCLAF, DSC2, ARHGAP22, DTL, GSDME, FUT8, ARHGAP6, JAM2, SLC11A1, PRKAR2B, NEIL3, RNASE3, C2, CD24, PDLIM1, MYB, SCN3A, TRH, SDC1, C1QA, FSCN1, PNOC, MS4A1, CAMSAP2, TMEM51, TNFRSF8, CAV1, IL13RA1, SDC3, STK32B, RRM2

Column: 12967_2021_Article_2804.nxml--Gene_symbol
Caption: of FDR < 0.05 and |log2 (Fold Change)|> 1, a total of 150 DEGs (5**3**)  The expression of the 8 genes overlapped in top 20 hub genes of derivation cohort and 150 DEGs of validation cohortNLRP3CD86C1QBLILRB2TLR2C1QACSF1RIL1B
Genes (8): C1QB, NLRP3, C1QA, CD86, CSF1R, TLR2, IL1B, LILRB2
